Source: Rummagene, which extracts columns of genes from supplementary tables. Genes are given as human symbols even where the study used another organism, and not in the table's order.

Genes (12): CCL4, CX3CL1, CXCL1, CXCL2, IFNA1, IL10, IL1B, IL6, NOS2, SOCS1, SOCS3, XCL1
Column: fmicb-12-670688.nxml--Gene
Caption: RNA levels against β-actin. The primer sequences used in this study are listed in **Table 1**  List of primers used in this studyIL-6TNF-αIL-1βIL-10CCL4CXCL1CXCL2XCL1CX3CL1IFN-αIFN-βIFN-γIL-28SOCS1SOCS3NOS2β-actin

Paper: PMC8097157
